Gene lists read by software from the paper's tables and supplementary files (Rummagene). Names were converted to human gene symbols, whatever the organism studied; row order is not kept.

Genes (67): SRI, MMP1, TOMM34, DBNL, HSPBP1, MLYCD, GSN, GPNMB, HBB, GOT1, STAT1, NAP1L1, FTL, ACTC1, TYMP, PKM, STMN1, CTSH, RPS6KA1, SAMD9, SAMHD1, TMEM184C, METTL9, TKT, H2BC12, ISG15, SNX12, LGALS7, IFIT1, MX2, MTPAP, BOLA2, ALDH1A3, HBD, HMGA1, RSAD2, JPT1, PPP4R1, YBX1, ADSS2, ACOT7, BCAM, PGM3, GBP1, LYRM7, H2AC25, HBA2, IFIT2, CAD, COG3, TXNDC17, CLPB, PACSIN3, ZPR1, NUTF2, TXNRD1, TLR2, ANXA7, OASL, ANTXR2, IFITM1, PSME1, PPIA, SEC23B, MX1, NOMO1, CAPNS1
Column: pr300239r_si_001.xls-UP-Unnamed_1
Caption: pr300239r_si_001.xls

Genes (35): SMIM12, SLC39A14, DARS2, LAMA3, TRAPPC9, RER1, COL12A1, FADS2, EIF4G3, SERPINB7, SNRPA1, NUP50, TNFRSF10B, CROT, PSMC6, FAT1, PTPRF, FN1, THBS1, LAMA5, JAG1, MCAM, SH3BP1, RELA, ADAMTS1, PDCD4, RPLP1, RNF149, TGFBI, GLG1, TGOLN2, FDFT1, F3, FADS3, SPRR2D
Column: pr300239r_si_001.xls-DOWN-Unnamed_1
Caption: pr300239r_si_001.xls

Genes (36): LAMA3, FAT1, RPLP1, SNRPA1, RELA, FDFT1, THBS1, ADAMTS1, F3, COL12A1, SMIM12, SPRR2D, RER1, CROT, PSMC6, SERPINB7, TGFBI, SH3BP1, EIF4G3, SLC39A14, TGOLN2, MCAM, TNFRSF10B, FADS2, JAG1, DARS2, PDCD4, LAMA5, RNF149, GLG1, FADS3, PTPRF, NUP50, PFDN4, TRAPPC9, FN1
Column: pr300239r.nxml--Unnamed_1
Caption: proteins of interest based on 99% confidence in protein identification; protein identification based on **2**  HBAE Proteins Decreased >95% ConfidenceasymbolPFDN4FADS2GLG1FAT1FDFT1SPRR2DCOL12A1TNFRSF10BTHBS1F3FN1ADAMTS1JAG1TNFRSF 10ATGFBIINTB4LAMA5IGFR2PTPRFC1orf212LAMA3RPLP1NUP50FADS3EIF4G3RAB22TGOLN2RELARER1TRAPPC9MCAMCROTSERPINB7DARS2SLC39A14RNF149SH3BP1SNRPA1PSMC6PDCD4

Paper: PMC3411195
